Paper: PMC7579563
Source: Rummagene, which extracts columns of genes from supplementary tables. Genes are given as human symbols even where the study used another organism, and not in the table's order.

Column: ijerph-17-06976.nxml--Code; ijerph-17-06976.nxml--Barriers
Caption: **Table 2**  The centrality of nodes in the stakeholder–barrier networkF1F2F3F4F5F6F7F8F9F10F11F12
Genes (10): ATP5PF F10 F11 F12 F2 F3 F5 F7 F8 F9
